Paper: PMC5746105
Source: Rummagene, which extracts columns of genes from supplementary tables. Genes are given as human symbols even where the study used another organism, and not in the table's order.

Column: oncotarget-08-107763-s004.xls-Drug_metabolizing_genes_liver-Unnamed_1
Caption: CYP27A1, CYP2C18, CYP2D15, CYP3A26, CYP3A4, CYP4A11, CYP4V2 in the high dose treatment was observed (**Supplementary Table 5**)
Genes (36): SLC15A1, GSTM3, UGT3A1, SLC7A5, CYP1A2, UGT2A2, ABCD3, CYP4V2, ATP1A1, SLC26A8, SLC25A1, CYP4A11, CYP2B6, CYP26A1, CYP2A13, SLC16A4, SLCO4C1, ATP5PF, SLC29A1, SLC16A10, GSTM4, ABCG5, ABCA9, SLC11A1, CYP2A7, SLC13A3, GSTA4, CYP27A1, CYP3A4, SLC2A3, GSTZ1, UGT2B4, ABCA8, SLC12A8, CYP2C18, SLC12A4

Column: oncotarget-08-107763-s005.xls-Drug_metabolizing_genes_kidney-Unnamed_1
Caption: CYP27A1, CYP2C18, CYP2D15, CYP3A26, CYP3A4, CYP4A11, CYP4V2 in the high dose treatment was observed (**Supplementary Table 5**)
Genes (27): TPMT, SLC1A4, SLC46A3, SLC5A8, SLC6A18, CYB5R2, SLC34A1, GSTM3, SLC25A36, SLC5A6, SLC12A4, CYB5B, GSTO1, SLC6A5, CYP4V2, SLC3A1, SLC26A4, SLC22A1, SLC12A2, SULT1A1, SLC25A37, SULT1B1, SLC12A8, SLC5A12, GSTZ1, SLC46A2, SLC67A1

Column: oncotarget-08-107763.nxml--Gene_symbol
Caption: I, macrophage receptor with collagenous structure (MARCO), COX2 and C-reactive protein were up to **7**  Gene expression markers of immune cells significantly regulated in diclofenac treated animalsLDFold change (average)± SDMacrophage activation marker genesM1 polarizationC5AR1CCL2CCL20CD163#CD80CRPCXCL10§FCGR1A (IgG)HIF1AHLA-DRB1 (MCH2)ǂIDO1IFNAR1IFNAR2IFNGR2IL1BɸIL1R1IL8/CXCL8INHBAIRF3MYD88PTGS2/COX2STAT1ɸTLR2TLR4¥M2a polarizationARG2CD14IL10RBIL13RA1IL1R2MARCOMPOSTAT3¤TGM2M2d polarizationADKCXCL16VEGFASensors and effectors of M2 macrophage activationC1QAC1QBC1QCIGF1NPY1RT-, B- and Th-cell markersC3DPP4EGR1IL17RBSLC11A1Granulocyte markersCD116/CSF2RACD164CD62/SELPCD63CD9CMA1ICAM1LRG1LY6ENCF1S100A8
Genes (51): NCF1, VEGFA, C1QC, ARG2, NPY1R, MYD88, SLC11A1, STAT1, CD163, TLR2, ICAM1, CD80, INHBA, IL1B, EGR1, CXCL16, IL13RA1, TGM2, IL1R1, C5AR1, MPO, IGF1, IL17RB, IFNAR2, DPP4, IL1R2, MARCO, CCL2, CD63, LRG1, C3, C1QB, LY6E, CD9, IFNAR1, IFNGR2, IRF3, HIF1A, CMA1, CCL20, TLR4, CD164, STAT3, CD14, C1QA, IL10RB, CXCL10, CRP, IDO1, ADK, S100A8

Column: oncotarget-08-107763.nxml--Gene_Symbol
Genes (24): SDC4, BCL2A1, FGGY, RPS24, EGFLAM, RBP2, ZFP92, ARMC3, S100A10, FMO1, SNAP25, ENPP6, SLC12A2, UBE2J1, ZFAND5, SLC5A12, ELSPBP1, DNASE1, KLHDC1, DPT, ACMSD, DMGDH, CLK1, SLC5A8

Column: oncotarget-08-107763.nxml--Gene
Genes (41): PEBP1, CLIC1, ACSL4, PKLR, FABP7, PLIN2, ACSL3, TIMP1, GPT, CPT1A, KRT8, MGLL, ELOVL2, ACSL1, ERLIN1, PRKAA1, GLUD1, SERPINE2, FASN, CES1, CXCL14, GK, NCEH1, TLR4, STAT3, CD36, APOE, LAMA1, SLC27A2, KRT18, INSIG1, STAT1, FABP1, ARG2, FGF21, UGCG, HIF1A, FADS1, ACSL6, ACACB, MLXIPL

Column: oncotarget-08-107763-s006.xlsx-Macrophage_granulocyte_markers-Unnamed_1
Caption: S100A8 was determined in the liver of high dose treated animals (Table 7 and **Supplementary Table 6**)
Genes (59): MERTK, KLF4, CCL22, IL23A, CD86, GPR84, IL13, S100A4, SOCS1, P2RY2, IL12A, IL6, SOCS3, CSF1, LTB4R, IRF5, LAMP2, CD69, IL1A, CD34, IL10RA, STAT6, PPARG, CD53, CCL16, IL12B, AMPD1, TLR1, TNF, LAMP5, IL21, CCL17, HCK, AMPD3, IL10, CCR3, CCR2, IFNB1, IL5, ARG1, LAMP1, CCL5, CCL1, ICAM2, CD93, IFNG, AXL, BMP7, MS4A2, ADA, CXCL13, CD200R1, CCL3, CCL4, BTK, CCR7, CCL8, CCL24, IDO2
